Paper: PMC10601542
Source: Rummagene, which extracts columns of genes from supplementary tables. Genes are given as human symbols even where the study used another organism, and not in the table's order.

Column: NIHMS1932725-supplement-Supplementary_table_2.xlsx-A1-1435_HCV-specific_TCD8-gene
Caption: 57 genes were upregulated in cHCV and 87 were upregulated in rHCV (Figure 1C, **Supplementary Table 2**)
Genes (148): ABRACL, ACTR3, ANXA1, ARHGAP15, ARID5A, ARRDC2, B3GNT2, BHLHE40, C12orf75, CCL4, CD2, CD27, CD48, CD69, CD74, CDKN1B, CMC1, CRIP1, CRIP2, CST7, CSTB, CXCR3, DDX5, DNAJB1, DNAJB6, DUSP1, DYNLT1, EIF4A2, FAM177A1, FGFBP2, FLT3LG, FMC1, FOS, FXYD7, FYB1, GABARAPL1, GADD45A, GADD45B, GIMAP1, GIMAP2, GIMAP4, GIMAP5, GIMAP7, GNLY, GPR183, GPSM3, GPX4, GSTK1, GZMA, GZMB, GZMH, GZMK, GZMM, H1-10, H1-2, H1-3, H2AC18, H2AC19, HERPUD1, HLA-DRA, HLA-DRB1, HNRNPF, HOOK2, HSPB1, IDI1, IFRD1, IL32, IL7R, IMP3, INPP4B, IRF1, ITGB1, ITM2A, JMJD6, JUN, JUNB, JUND, KLF2, KLF6, KLRB1, KLRK1, LDHA, LDHB, LEF1, LITAF, LTB, MAGOH, MAL, MAP3K8, MAPK1IP1L, MAT2B, MPHOSPH8, MT1E, MT1X, NCBP2AS2, NCOR2, NDUFB3, NELL2, NKG7, NOSIP, NR4A2, NSA2, OSER1, PCBP1, PDE4B, PIM1, PLEKHF1, PLK3, POMP, PPP1R14B, PPP1R15A, PTGER2, PTP4A2, RAC2, RBM38, RBM8A, RGS1, RHOB, RHOH, RNF125, RPL13A, RPL37A, RPS10, S100A11, SELENOH, SELENOK, SEM1, SERTAD1, SRGN, SRSF2, STK17A, STMN3, SUPT3H, TAGAP, TAGLN2, TECR, TGFB1, TMEM35B, TOB1, TRAF3IP3, TSC22D3, TUBA1A, TUBA4A, TXNIP, UBXN11, YPEL5, ZNF331, ZNF683

Column: NIHMS1932725-supplement-Supplementary_table_2.xlsx-A2-2594_HCV-specific_TCD8-gene
Caption: 57 genes were upregulated in cHCV and 87 were upregulated in rHCV (Figure 1C, **Supplementary Table 2**)
Genes (101): AIF1, ALOX5AP, C1orf162, CCL4, CD48, CD69, CD7, CD74, CDKN2A, CLEC2D, CMC1, CPNE2, CST7, CTSW, CXCR3, DDIT4, DUSP1, DYNLT1, EEF2, EVL, FABP5, FCRL6, FLT3LG, FOS, FXYD2, FXYD7, GIMAP1, GIMAP2, GIMAP4, GIMAP5, GIMAP7, GPX4, GZMA, GZMK, H2AC18, H2AC19, H3-3A, HLA-C, HLA-DMA, HLA-DPA1, HLA-DPB1, HLA-DQA1, HLA-DQB1, HLA-DRA, HLA-DRB1, HLA-DRB5, HSPA8, IFI44L, IL7R, ISG15, ITM2A, JUN, KLF6, KLRB1, KLRC4, KLRD1, KLRK1, LDHB, LEF1, LGALS1, LITAF, LTB, LYST, NCR3, NDUFC2, NKG7, NOSIP, PIK3IP1, PIK3R1, PIM1, POMP, PPP1R15A, PRMT2, PTGER2, RGCC, RGS1, RHOB, RNF19A, RPL37A, RPL38, RPS10, RPS29, RPS4Y1, SAT1, SELENOK, SERTAD1, SH2D1A, SRGN, STMN3, SYTL1, TAGLN2, TIGIT, TIMP1, TOX, TRAF3IP3, TSC22D3, TTC39C, TXNIP, VIM, XCL1, ZNF683

Column: NIHMS1932725-supplement-Supplementary_table_2.xlsx-Early_DAA-tx-gene
Caption: 57 genes were upregulated in cHCV and 87 were upregulated in rHCV (Figure 1C, **Supplementary Table 2**)
Genes (9): CCL5, FOS, GNLY, GZMM, IFITM3, KLRD1, MT-CYB, MYL6, NKG7

Column: NIHMS1932725-supplement-Supplementary_table_2.xlsx-Late_DAA-tx-gene
Caption: 57 genes were upregulated in cHCV and 87 were upregulated in rHCV (Figure 1C, **Supplementary Table 2**)
Genes (43): ADGRG1, ANXA1, ANXA4, B2M, CCL4, CCL5, CD27, CD74, CST7, CTSC, CX3CR1, FCRL6, FGFBP2, GNLY, GZMA, GZMB, GZMH, GZMM, HLA-DPA1, HLA-DRB1, HLA-DRB5, IFITM3, KLRD1, KLRG1, LTB, LYAR, MT-ATP8, MYL6, NKG7, PLEK, PRF1, RPL13, RPL3, RPL9, RPS14, RPS2, RPS21, RPS26, RPS8, S1PR5, SAMD3, UBC, ZEB2

Column: NIHMS1932725-supplement-Supplementary_table_2.xlsx-Post_DAA-tx-gene
Caption: 57 genes were upregulated in cHCV and 87 were upregulated in rHCV (Figure 1C, **Supplementary Table 2**)
Genes (54): ACTB, ANXA4, BAHD1, CCL4, CCL5, CD81, CFL1, EEF1A1, EEF1B2, FCGR3A, FCRL6, FGFBP2, GNB1, GNLY, GZMA, GZMB, GZMH, GZMM, HLA-DQA2, HLA-DRB5, ITGAM, KLRD1, KLRF1, LY6E, MYL6, NKG7, OAS1, PFN1, PGAM1, PLEK, PRF1, PTPRCAP, RPL10, RPL10A, RPL13, RPL3, RPL34, RPL35A, RPL9, RPS12, RPS13, RPS14, RPS21, RPS23, RPS25, RPS26, RPS27A, RPS28, RPS3, RPS5, RPS6, RPS8, RPS9, ZEB2

Column: NIHMS1932725-supplement-Supplementary_table_2.xlsx-CMV_cHCV_x_CTR-gene
Caption: 57 genes were upregulated in cHCV and 87 were upregulated in rHCV (Figure 1C, **Supplementary Table 2**)
Genes (30): ACTR3, CMC1, DDIT4, DUSP2, FCGR3A, GADD45B, GIMAP4, GNLY, HLA-DRA, HLA-DRB1, HOPX, IER2, IL7R, JUN, KLRC2, LGALS1, MT-ATP6, MT-ATP8, MT-CYB, MT-ND1, MT-ND2, MT-ND4, MT-ND4L, SERTAD1, SERTAD3, TNFAIP3, TUBA4A, XCL1, XCL2, ZFP36

Column: NIHMS1932725-supplement-Supplementary_table_2.xlsx-CMV_rHCV_x_CTR-gene
Caption: 57 genes were upregulated in cHCV and 87 were upregulated in rHCV (Figure 1C, **Supplementary Table 2**)
Genes (53): ACTG1, CD52, CD69, CLDND1, CLIC1, COTL1, CTSW, DDIT4, DNAJB1, DUSP1, EIF5A, EVL, FCGR3A, FOS, GNLY, GSTM1, GZMB, GZMK, H2AC19, HLA-B, HLA-C, HLA-DPA1, HLA-DQA2, HLA-DRB1, HLA-DRB5, HSPA8, IER2, IL7R, JUN, KLF6, KLRB1, KLRC4, LCK, MT-ATP8, MT-CO3, MT-CYB, MT-ND1, MT-ND2, MT-ND5, NOP10, PIK3R1, PIM1, PPP1R15A, RHOB, RPS10, RPS10-NUDT3, RPS4Y1, SERTAD1, SMDT1, TSC22D3, ZFP36, ZFP36L1, ZNF683

Column: NIHMS1932725-supplement-Supplementary_table_2.xlsx-CMV_cHCV_x_rHCV-gene
Caption: 57 genes were upregulated in cHCV and 87 were upregulated in rHCV (Figure 1C, **Supplementary Table 2**)
Genes (85): ABRACL, ACTG1, ACTR3, ANXA6, APOBEC3G, BEX4, BUB3, CD52, CD53, CD69, CD8B, CLDND1, CLIC1, CNN2, CNOT1, CORO1A, CSK, DENND2D, DNAJB6, DUSP1, DYNLL1, DYNLT1, EIF5A, EVL, FCRL6, GADD45B, GIMAP1, GIMAP4, GIMAP5, GIMAP7, GLRX, GNLY, GSTM1, GZMB, GZMK, HERPUD1, HLA-C, HLA-DRA, HLA-DRB5, HNRNPA2B1, HNRNPF, HSPA8, IFNG, JUN, KLF3, KLF6, KLRB1, KLRC2, KLRC4, LBH, LCK, LGALS1, MAP3K8, MAT2B, MRPS6, MT2A, MTFP1, NHERF1, NR4A2, OSTF1, PIK3R1, PIM1, PLEK, PPP1CA, PRMT2, PSMA5, RAC2, RCBTB2, RHOB, RPS10, RPS10-NUDT3, RPS4Y1, SIT1, SMDT1, SRGN, SRP9, SSBP1, TMEM35B, TNFAIP3, TRAF3IP3, TWF2, WDR1, XCL1, ZFP36L2, ZYX

Column: NIHMS1932725-supplement-Supplementary_table_2.xlsx-FLU_cHCV_x_CTR-gene
Caption: 57 genes were upregulated in cHCV and 87 were upregulated in rHCV (Figure 1C, **Supplementary Table 2**)
Genes (44): ALOX5AP, ARL4C, C12orf75, CCL4, CD52, CD74, CLIC1, CST7, CTSW, DDIT4, DUSP2, FGFBP2, GNLY, GZMA, GZMB, GZMH, HLA-DPA1, IFITM2, ISG15, KLF6, KLRB1, LGALS1, LY6E, MAL, MAP3K8, MT-ATP8, MT-CYB, MT-ND1, MT-ND2, MT2A, NKG7, NR4A2, PASK, PRF1, PSME2, RGCC, RPS29, RPS4Y1, SRGN, TNFAIP3, TUBA4A, ZFP36, ZFP36L2, ZNF683

Column: NIHMS1932725-supplement-Supplementary_table_2.xlsx-FLU_rHCV_x_CTR-gene
Caption: 57 genes were upregulated in cHCV and 87 were upregulated in rHCV (Figure 1C, **Supplementary Table 2**)
Genes (28): BHLHE40, CD7, CD70, CTSW, DDIT4, DHFR, FOS, FXYD2, GNLY, GZMH, GZMK, HSPA5, IFITM2, JUN, LGALS1, LGALS3, PASK, RPS10, RPS26, RPS4Y1, S100A11, SCGB3A1, SELL, TIMP1, TUBA4A, XCL1, ZFP36, ZNF683

Column: NIHMS1932725-supplement-Supplementary_table_2.xlsx-FLU_cHCV_x_rHCV-gene
Caption: 57 genes were upregulated in cHCV and 87 were upregulated in rHCV (Figure 1C, **Supplementary Table 2**)
Genes (40): ANTKMT, C12orf75, CCL4, CD74, CST7, DHFR, DUSP1, DUSP2, FGFBP2, FOS, FXYD2, FXYD7, GZMA, GZMB, GZMH, GZMK, HLA-C, ISG15, KLF6, KLRB1, LGALS3, LY6E, MT2A, NKG7, NPDC1, PLP2, PPP1R15A, PRF1, RGCC, RPL27A, RPL37A, RPL38, RPS10, RPS26, RPS29, SELL, SLC2A3, SRGN, VIM, ZFP36L2

Column: NIHMS1932725-supplement-Supplementary_table_3.xlsx-Genes_of_Interest_Definition-Symbol
Caption: Among the most relevant genes encoding proteins with immunological function (Figure 2I, **Supplementary Table 3**)
Genes (45): ALOX5AP, ANXA4, CCL4, CCL5, CD69, CX3CR1, CXCR3, DUSP1, FASLG, FCGR3A, FCRL6, FGFBP2, FOS, FXYD2, GNLY, GZMA, GZMB, GZMH, GZMK, GZMM, HLA-C, HLA-DRB5, IFNG, IL32, IL7R, ISG15, KLF2, KLF6, KLRB1, KLRC2, KLRD1, LGALS1, LGALS3, MYL6, NKG7, PLEK, PRF1, RPS26, RPS4Y1, TGFB1, TIMP1, TNF, XCL1, XCL2, ZEB2
